Source: Rummagene, which extracts columns of genes from supplementary tables. Genes are given as human symbols even where the study used another organism, and not in the table's order.

Genes (111): GSDME, STIP1, EFHD2, SUGT1, WIPI2, KIF5B, GCN1, C6orf58, PSMD2, EEF1A1, PARP4, ALDOA, PRDX3, CKAP5, HSPA9, SNX7, EEF2, MYOF, NUDC, RAI14, ARPC4, PHB2, UBE2O, MCCC1, PARK7, KLC1, PLEC, TUFM, TIPRL, COPA, RUFY1, MYH9, NRBF2, CLIC4, RAPH1, STAT1, SEPTIN9, LDHA, PGK1, HSPA5, S100A6, PCBP1, SLK, IGBP1, DAB2, HSPA8, KTN1, UFL1, PTK2, CCT6A, PLIN3, PPIA, UCHL1, VDAC2, FLNC, TLN1, SYNJ2, CSDE1, NUDT5, TPR, MRTFB, DDX3X, MAP1B, HNRNPF, DHX9, PRDX1, VCL, RPAP3, ACLY, COPG2, RAN, DVL2, RBP2, AAK1, SNX1, RAB1A, IFIT5, CRKL, FAS, CNN2, CRK, MVP, ANXA2, CPSF3, P4HB, XRN1, XIAP, PCCB, GIGYF2, VIM, CD2AP, PSD3, PALM2AKAP2, HNRNPD, CLIC1, EXOC4, ATG2B, CORO6, TFRC, HK1, TMOD3, PALMD, ACACA, EEF1G, SND1, LDHB, MYL6, ABR, DVL3, RRBP1, ESYT1
Column: mmc2.xlsx-Sheet1-Unnamed_2

Paper: PMC11143536
